Paper: PMC11593783
Source: Rummagene, which extracts columns of genes from supplementary tables. Genes are given as human symbols even where the study used another organism, and not in the table's order.

Column: genes-15-01439.nxml-Table_1-Gene
Genes (12): MT-ATP8, MT-ND5, MT-ND6, MT-CO1, MT-CO2, MT-ATP6, MT-ND2, MT-ND4L, MT-ND4, MT-ND1, MT-ND3, MT-CO3
